Source: Rummagene, which extracts columns of genes from supplementary tables. Genes are given as human symbols even where the study used another organism, and not in the table's order.

Genes (9): CCL2, CX3CL1, CXCL8, IL10, IL2, IL22, IL32, IL37, IL6
Column: fonc-10-00324.nxml--Cytokine_and_chemokine
Caption: used as diagnostic and prognostic biomarkers in the treatment of cancer. As shown in **Table 1**  Prognostic value of cytokines and chemokines in the therapeutic management of lung cancer and their main source of productionIL6TNFαIL10IFNγIL2IL22IL32IL37IL8CCL2CX3CL1

Paper: PMC7078651
